Gene lists read by software from the paper's tables and supplementary files (Rummagene). Names were converted to human gene symbols, whatever the organism studied; row order is not kept.

Genes (5): CYP24A1, CYP27B1, GAPDH, TRPV5, TRPV6
Column: nutrients-10-00247.nxml--Gene
Caption: primers for target genes and the housekeeping gene glyceraldehyde-3-phosphate dehydrogenase (GAPDH) are listed in **Table 1**  Primer sequencesMouseGAPDHCYP27B1CYP24A1TRPV5RatTRPV6Human

Paper: PMC5852823
